Paper: PMC7506057
Source: Rummagene, which extracts columns of genes from supplementary tables. Genes are given as human symbols even where the study used another organism, and not in the table's order.

Column: fmolb-07-00205.nxml--Analyzed_Gene
Caption: (Figures 3A–C; representative genes of NHEJ, HR, and DNA damage signaling are summarized in **Table 1**)  Analysis of NHEJ, HR, and DDR pathway mutation and neoantigen production by TCGA datasetNo mutationsKu80Ku70DNA-PKcsXRCC4ArtemisLIG4BRCA1BRCA2RAP80RAD51CtIPEXO1ATMATRCHK1TOPBP1
Genes (12): ATM, ATR, BRCA1, BRCA2, CHEK1, EXO1, LIG4, PRKDC, RAD51, TOPBP1, UIMC1, XRCC4
